Paper: PMC12179174
Source: Rummagene, which extracts columns of genes from supplementary tables. Genes are given as human symbols even where the study used another organism, and not in the table's order.

Column: Table1.docx-2-Marker
Genes (8): ENTPD1, KLRK1, CD96, TIGIT, CXCR6, EOMES, CD226, IL7R
